Gene lists read by software from the paper's tables and supplementary files (Rummagene). Names were converted to human gene symbols, whatever the organism studied; row order is not kept.

Genes (48): ABCB4 ABCC4 ABCD1 ABCG2 ABHD2 ABHD3 ABT1 ACADM ACAP1 ACP5 ACTN4 ADAMTS3 ADARB1 ADCY1 ADRM1 AICDA AIF1 AIM2 AKT3 ALPL APBB2 APOE AQP3 ASB2 ASGR2 ATM BTN2A2 CBX6 CCL1 CCL13 CCL3L1 CD163 CD180 CD19 CD70 CD79B CD8A CREB5 FAP FOXP3 FUCA1 GIPR IL3RA KDM6B KLRF1 LILRA4 MIA PECAM1
Column: DataSheet_2.csv--Genes; Table_1.xlsx-Data_Sheet_2-Unnamed_1

Genes (44): ACACB ADAM12 ADCYAP1 AHCYL1 AHI1 AHNAK AHSA1 APOD APOL3 AQP9 ATF7IP ATG7 AXL BACH2 BIRC3 BLVRB BST1 BTLA C1QC CASP3 CCL1 CCL17 CCNA2 CD101 CD14 CD160 CD72 CD79A CD79B CDA CFP CLEC4C CPA3 CSRP2 DAB2 EBI3 HSD17B11 KLRC1 MMP9 TBX21 THY1 TLE5 TYR VWF
Column: DataSheet_2.csv--Unnamed_2; Table_1.xlsx-Data_Sheet_2-Unnamed_2

Genes (46): ADAM8 ADCY9 ALDH1A2 ALDH1B1 ANK1 APBA2 ARHGAP10 ASGR1 ATM ATP9A BCAT1 BCL11A BLK BRIP1 BST2 BTN3A2 C1GALT1C1 CALB2 CAPG CARD9 CASQ1 CCL14 CCL22 CCR2 CD109 CD79B CD93 CDH5 CDKN3 CHST15 CLEC5A CMA1 CSF1R DAPK1 DCN DDX17 EVI2B FCRL3 FEZ1 IDO1 IL5 IRAG2 LGMN PLD4 SLC45A2 TRMO
Column: DataSheet_2.csv--Unnamed_3; Table_1.xlsx-Data_Sheet_2-Unnamed_3

Genes (46): AHCYL2 ALDH3A2 APBB2 AQP3 ARHGAP8 ATP10D BANK1 BIRC5 BLK BST2 C1QC C1orf54 CASP8 CAT CCL20 CCL23 CCL3L3 CCL7 CCT6B CD19 CD1A CD1D CD209 CD300E CDH19 CDH2 CEACAM3 CEACAM8 CLCN5 CLDN5 CNPY3 COL1A1 CTLA4 CTSG DDX17 DLC1 F13A1 FOSB FOXP3 HIGD1A HS3ST2 LAMP3 MNDA PHEX S100A12 TARP
Column: DataSheet_2.csv--Unnamed_4; Table_1.xlsx-Data_Sheet_2-Unnamed_4

Genes (45): ALCAM ALDH9A1 APOBEC3A ARHGAP15 ATL2 BLNK BTG3 C3AR1 CARD8 CCL26 CCL4 CCR3 CD163 CD1B CD207 CD37 CD79A CDC14A CDC25C CMA1 CNPY4 COL1A2 CREB5 CRTAM DARS1 DNAJC12 ENPP1 EWSR1 FCER1G HSD11B1 IDH3A IL32 IL3RA ITGA4 MEGF9 MS4A1 OAS3 PGGHG PLVAP PMEL RRP12 TM4SF19 TRD UPK3A VSIG4
Column: DataSheet_2.csv--Unnamed_5; Table_1.xlsx-Data_Sheet_2-Unnamed_5

Genes (45): ACTG1 ALOX15 B3GALNT1 BANK1 BCL2 BLK BMI1 C1QA CASP5 CCL18 CCL4 CCL5 CCR5 CCR9 CD1C CD300LB CD302 CD3D CD68 CDC7 CEP68 CLC CLEC5A COL6A1 CPA3 CPM CREB1 CRISPLD2 CSF2RA DOCK9 DUSP6 ECSCR FCER1A FCGR3B FLI1 GPR15 GPR183 IL3RA L1CAM NPR1 PTCRA SELL SLC24A5 TMEM259 TNFRSF17
Column: DataSheet_2.csv--Unnamed_6; Table_1.xlsx-Data_Sheet_2-Unnamed_6

Genes (43): AMT ANXA5 ATP5F1B BBS12 BZW2 CCNB1 CD160 CD19 CD1E CD209 CD38 CD3E CD84 CDC5L CENPF CNR1 COL6A2 CRTC2 CSF3R CTSG CTSZ CYSLTR2 EXOSC9 FCER1G FCN1 FCRL4 FGF7 GDPD5 GNAI1 GPNMB HAUS3 IFT38 IL4 IRF8 LIPA MAGEA6 MAGED1 MMP25 NLRP12 NR4A3 PPFIBP2 RALGPS2 SLCO2A1
Column: DataSheet_2.csv--Unnamed_7; Table_1.xlsx-Data_Sheet_2-Unnamed_7

Genes (41): ADGRE1 ARL1 ATP5MG ATP6V1B2 BST1 CAMLG CCL14 CCR7 CD33 CD3G CD55 CD63 CD70 CD72 CH25H CHI3L1 CNR2 COL6A3 CREBZF CRTC3 CXCL1 CXCR6 CYP4F3 ELANE EZH2 F13A1 FCRL1 FGF18 FKBP4 FTL GJB1 GNG7 HAL IRF7 LAMP3 LRP1 LTK MYC NUCB2 PADI4 ST3GAL6
Column: DataSheet_2.csv--Unnamed_8; Table_1.xlsx-Data_Sheet_2-Unnamed_8

Genes (42): ATIC ATP6V1A CD151 CD36 CD68 CD69 CD8A CFL1 CFLAR CHIT1 CLEC10A COCH COL4A1 CSF2 CXCL14 CYLD CYTH1 DEPDC5 DHFR DUSP2 DYSF EIF1 EPN2 FUT5 GATA2 GDE1 GLUD1 GZMB HSPA6 HVCN1 INKA2 LRRC42 MEFV MICAL3 MMRN1 NRP2 OFD1 PAX5 PLP1 RUNX2 TRANK1 TYROBP
Column: DataSheet_2.csv--Unnamed_9; Table_1.xlsx-Data_Sheet_2-Unnamed_9

Genes (42): ATP5F1A BACH2 BCL2L1 CD47 CD8A CD8B CDK5 CLEC17A CLEC5A CMKLR1 CR2 CSF1R CSF2 CXCR3 CYBB CYLD DAXX DAZAP2 DOCK9 EIF4A1 ESCO2 EVI5 FCAR FFAR2 FZR1 GALC GM2A HDC IL34 ITGA9 KLRC1 LUM MARCO MSR1 MYCT1 NFATC4 OGT OSBPL1A PDE6C PRAME SORL1 SPIB
Column: DataSheet_2.csv--Unnamed_10; Table_1.xlsx-Data_Sheet_2-Unnamed_10

Genes (36): C1QB CAPN3 CAPZA1 CD22 CD48 CDKN2AIP CETN3 COL3A1 COL8A2 CTBS CTLA4 CTNS DAPP1 DGKH DTNB ELMO2 ETS1 FCGR3B FPR1 FUT4 GAGE2A GATA3 GUSB HLA-DOB HPGD IL10RB KDR MAK MMP12 NCOA4 PDE4B PDIA4 PKD2L2 PTGDR2 RNASE3 SOX5
Column: DataSheet_2.csv--Unnamed_11; Table_1.xlsx-Data_Sheet_2-Unnamed_11

Genes (36): BCL11A CD52 COLEC12 CSE1L CXCR1 DGKI DLL4 DNAJB1 DPT ERBB3 EXO1 F13A1 FCRL2 FCRL6 FOXP1 FPR2 FYN GPR65 GSTA4 HES1 HPGDS ICAM2 IGFBP5 IL1RN KLRF1 LILRA5 MNDA MS4A4A NEFL PHLDA1 S100A4 SERTAD2 SNURF STAT5A TBC1D5 TM4SF18
Column: DataSheet_2.csv--Unnamed_12; Table_1.xlsx-Data_Sheet_2-Unnamed_12

Genes (37): CD53 CTSK DOK5 DPYD EXOC6 FABP4 FLT3LG FPR1 FRAT2 FYB1 GEMIN6 GLDC GLIPR1 GPM6B H1-2 HELLS HIVEP2 IL32 IL5RA ISLR KANK2 KIT LGALS1 MRC1 NOL11 PDGFRL PLA2G4A PNOC RDX SIGLEC8 SIRPA SPCS3 STAT5B STEAP4 TBCD TIE1 VPREB3
Column: DataSheet_2.csv--Unnamed_13; Table_1.xlsx-Data_Sheet_2-Unnamed_13

Genes (38): CCNA1 CD59 CXCL5 DPP4 ERBB3 ERG FCRL2 FPR2 FZD2 GADD45A GNG7 GNLY GPR27 GSS GZMM HLA-DOB HNRNPH1 HRH4 IARS1 IL26 LAMP2 LDB3 MAPK7 MARCKSL1 MGAM MS4A6A NTRK1 P2RY14 PODN PTGS1 RAB27B RRAGD S100A9 S100B SLC6A4 TLR9 TMED2 TRA
Column: DataSheet_2.csv--Unnamed_14; Table_1.xlsx-Data_Sheet_2-Unnamed_14

Genes (38): BACH2 BTNL8 C5AR2 CD101 CD248 CD6 CEACAM8 CYBB DACH1 DUSP5 ENG EZR F11R FABP4 FXYD3 G0S2 GPT2 GSTT1 GZMM HAPLN3 HLA-DOB IFITM2 IGSF6 INPP4B ITK KLHL7 LAIR2 LILRB5 MAOB MAPRE3 MBP PELO PTGS2 RARA RBMS3 REPS1 STAP1 TACSTD2
Column: DataSheet_2.csv--Unnamed_15; Table_1.xlsx-Data_Sheet_2-Unnamed_15

Genes (35): CAVIN2 CD68 CR2 CXCR2 DAPK2 DNASE2B EGFL6 EGR3 FCAR FGF7 GUCA1A GZMA HLA-DMB HLA-DQA1 IL5RA INPP5F ITGB1 KIF11 KLF12 KLF9 KLRG1 KRT80 LILRB4 LIMA1 MCM3AP MLPH MMP15 NIBAN3 NOS2 PAX3 PLEK RNASE2 RNF125 RNF128 SCG2
Column: DataSheet_2.csv--Unnamed_16; Table_1.xlsx-Data_Sheet_2-Unnamed_16

Genes (35): ADGRE3 CAVIN2 CD7 CYRIA EMP1 FPR3 GGT1 GZMH HLA-DPA1 HPSE HS3ST2 HSPA4 HYAL2 IGF1 ITGB2 KBTBD11 KNTC1 LAMC1 LEPROTL1 MB MPO MRC2 MS4A2 MXRA8 PILRA PNPLA6 PRSS23 RAB38 S100A1 SIGLEC1 SRA1 TCL1A TLR10 TMPRSS3 TNFRSF10C
Column: DataSheet_2.csv--Unnamed_17; Table_1.xlsx-Data_Sheet_2-Unnamed_17

Genes (32): AKNA BASP1 CD96 FASLG FDX1 FLT4 GATA3 GZMK HBEGF HLA-DPB1 HSPB6 ITGA2B KCNH2 KLF5 LCORL LIME1 LMAN2L MAP3K1 MICAL2 MLANA MS4A2 NCR1 NUF2 PDGFRL PLAU PTGIR RALGPS2 SIGLEC1 SIGLEC14 TMBIM6 TNFRSF11A TNFRSF6B
Column: DataSheet_2.csv--Unnamed_18; Table_1.xlsx-Data_Sheet_2-Unnamed_18

Genes (31): AFF3 ARHGAP25 CFHR3 COL14A1 CSF3R CXCR2 EGFL7 FCGR1A FN1 GABARAP IFI16 IFNG IGSF6 IL2RB ISM2 KAT6A KMT2A LILRA1 LMNB1 LSP1 MMP12 NEIL3 NR0B1 PDLIM4 PQBP1 PRC1 SIGLEC6 SLC26A2 ST8SIA4 TOX4 TREM1
Column: DataSheet_2.csv--Unnamed_19; Table_1.xlsx-Data_Sheet_2-Unnamed_19

Genes (30): CCL21 CHRM3 ESAM FN1 GM2A GPR143 GPX1 HK3 IL12RB2 ITIH2 KCNJ15 LCK LIME1 LYZ MFAP5 MS4A6A MYO15B NDUFB9 PF4 PHEX POU2AF1 PPM1H PRX PSAT1 SLC18A2 STAB1 TAL1 TEX264 TREML1 UBA52
Column: DataSheet_2.csv--Unnamed_20; Table_1.xlsx-Data_Sheet_2-Unnamed_20

Genes (31): AMPD2 CD27 CLEC7A CSPG4 CXCR5 DIPK2B FSTL1 GPC4 HK3 IGL IKZF1 IL22 KDM4C KRT23 LILRB2 LTK MPL MPZL1 NEFL NUDT9 PKM PMCH PPP1R2 PRG2 PSMD4 RCOR3 RGS1 RHOA TFEC ULBP1 VNN1
Column: DataSheet_2.csv--Unnamed_21; Table_1.xlsx-Data_Sheet_2-Unnamed_21

Genes (28): ANOS1 CD38 CLTB COL23A1 FABP1 FES FUCA1 KIR2DS4 LRP8 MGAM NFATC3 NFKBIA NKG7 PDXK PLCG2 PRF1 PROK2 PTGIS PTGS1 RNASE2 RTKN2 SFXN3 SLC11A1 SLC25A37 SOX10 SULF1 TEK TIPIN
Column: DataSheet_2.csv--Unnamed_22; Table_1.xlsx-Data_Sheet_2-Unnamed_22

Genes (30): AOX1 C1orf162 CLEC17A COL4A4 CSF3R FABP5 GBP3 HVCN1 KIRREL3 LRRN3 MARCO MEF2C MLPH MME NPL PCM1 PIK3IP1 PPARG PRR5 RALB RRP12 SAMSN1 SCG2 SETD7 SGMS1 SIRPG SLC39A14 TNFSF14 TPK1 TSPAN18
Column: DataSheet_2.csv--Unnamed_23; Table_1.xlsx-Data_Sheet_2-Unnamed_23

Genes (29): CCR6 CD300E CLEC9A COL5A3 EMCN FADD FZD2 GLS2 LOXL4 LTA ME1 MICAL3 PCNX1 PDE4B PREP PTRH2 RBM3 RETNLB SDCBP SELL SIAH1 SIGLEC6 SIK1 SLC30A5 SMAD2 SMAD4 SVEP1 TREML4 UQCRB
Column: DataSheet_2.csv--Unnamed_24; Table_1.xlsx-Data_Sheet_2-Unnamed_24

Genes (27): DAB1 GASK1B GRB2 LPAR1 MFAP3L MMRN2 MS4A1 MS4A4A NFATC2IP P2RX5 PILRA PLEKHB1 PPP4R3A RAP1GAP RNF141 S100A12 SF1 SGCB SLC18A2 SMPD3 SNRPD1 STX4 TIMM13 TRAT1 TRIB2 USP9Y VNN2
Column: DataSheet_2.csv--Unnamed_25; Table_1.xlsx-Data_Sheet_2-Unnamed_25

Genes (26): ADGRL4 BLNK DLEU7 FCGR3A HNMT LST1 MICB MINPP1 MSR1 OSBPL10 PDGFRB PHC3 RAB38 SEC14L1 SIGLEC5 SLC24A3 SLC26A6 SPN SRSF7 SYNGR3 SYNJ1 TRADD WDHD1 WIPF1 XPO6 ZAP70
Column: DataSheet_2.csv--Unnamed_26; Table_1.xlsx-Data_Sheet_2-Unnamed_26

Genes (24): AIF1 BCL2 CLEC4C DOC2B KIR2DL1 MSRB1 PCOLCE2 PDE2A PNOC POLR2J2 QPCT RPS24 RUBCNL SLC15A3 SLC16A7 SLC22A4 SLC7A8 TAGLN TAL1 TBXA2R TGIF1 VIM ZBTB32 ZCRB1
Column: DataSheet_2.csv--Unnamed_27; Table_1.xlsx-Data_Sheet_2-Unnamed_27

Genes (22): BIRC7 CD4 CDC5L EMP1 EMP3 IGFBP6 KIR2DL3 NOS3 POU2F2 PSPC1 PTGDS QRSL1 RPS7 SIGLEC9 SLC25A37 SYT17 TBCC TCTN2 THBS1 TNFAIP2 TPSAB1 XRCC6
Column: DataSheet_2.csv--Unnamed_28; Table_1.xlsx-Data_Sheet_2-Unnamed_28

Genes (20): CD300LF F12 FBLN1 FGF18 IRF8 KIR3DL1 MELTF NME8 RAI14 REPS1 ROBO4 RPS9 SCN3A TACSTD2 TECPR2 THBS4 THUMPD1 TINAGL1 TPSB2 UBD
Column: DataSheet_2.csv--Unnamed_29; Table_1.xlsx-Data_Sheet_2-Unnamed_29

Genes (20): ABTB1 ACTR3 APOLD1 CA12 DCSTAMP FCRLA FRMD4A FURIN FUT5 KIR3DL2 OLR1 PDE10A RPP38 SCARB2 SLC15A2 TIPARP TMC6 TNFRSF10C TRPV6 VWA5A
Column: DataSheet_2.csv--Unnamed_30; Table_1.xlsx-Data_Sheet_2-Unnamed_30

Genes (19): CCL13 CD37 CRYBB1 FZR1 GAB3 KLHL21 NCR1 PTPRB RAB1A SCG5 SEMA3B SLC7A6 SPIB SPOCK1 TKTL1 TLR2 TSC22D3 VASH1 XCL1
Column: DataSheet_2.csv--Unnamed_31; Table_1.xlsx-Data_Sheet_2-Unnamed_31

Genes (14): FOSL1 GATM HRH1 LILRB2 PHRF1 RHOJ SERPINA3 SGMS1 SLA SNRPN TCL1A TPM2 VAMP2 XCL2
Column: DataSheet_2.csv--Unnamed_32; Table_1.xlsx-Data_Sheet_2-Unnamed_32

Genes (14): C5AR1 GFPT2 HLA-DQA2 IGFBP5 PIR RAMP2 ST3GAL1 SULT1C2 THBS2 TNFRSF17 TSLP WNT5B ZEB1 ZNF205
Column: DataSheet_2.csv--Unnamed_33; Table_1.xlsx-Data_Sheet_2-Unnamed_33

Genes (11): ADGRF5 FBLN5 FCGR1A GPR25 KANK2 MITF SIGLEC5 SLC7A7 STX16 ZFP36L2 ZNF528
Column: DataSheet_2.csv--Unnamed_34; Table_1.xlsx-Data_Sheet_2-Unnamed_34

Genes (11): F2RL3 GREM2 LDB3 MS4A6A SLAMF9 SPP1 ST6GALNAC2 TIMM8A TMEM119 ZNF22 ZNF747
Column: DataSheet_2.csv--Unnamed_35; Table_1.xlsx-Data_Sheet_2-Unnamed_35

Genes (8): ADAM33 C3AR1 HAVCR1 JUP ROPN1B TRAF3IP3 TREM2 ZNF609
Column: DataSheet_2.csv--Unnamed_36; Table_1.xlsx-Data_Sheet_2-Unnamed_36

Genes (7): CDH1 HCK HSD11B1 PRRX1 TXK UBASH3A ZNF91
Column: DataSheet_2.csv--Unnamed_37; Table_1.xlsx-Data_Sheet_2-Unnamed_37

Genes (6): ABCB5 GPR146 HUNK IL4I1 PCOLCE YBX2
Column: DataSheet_2.csv--Unnamed_38; Table_1.xlsx-Data_Sheet_2-Unnamed_38

Genes (6): CCDC88A IGF2 LST1 QDPR RGS16 USP9Y
Column: DataSheet_2.csv--Unnamed_39; Table_1.xlsx-Data_Sheet_2-Unnamed_39

Genes (6): CLEC1A GFPT2 LILRA5 RCSD1 SERPINE2 TSPAN7
Column: DataSheet_2.csv--Unnamed_40; Table_1.xlsx-Data_Sheet_2-Unnamed_40

Genes (6): ATP1A1 CSTA PDGFRA RAMP3 RYR1 THBD
Column: DataSheet_2.csv--Unnamed_41; Table_1.xlsx-Data_Sheet_2-Unnamed_41

Genes (6): CRISPLD2 IFI30 PDPN PLA2G4C SAV1 ST3GAL4
Column: DataSheet_2.csv--Unnamed_42; Table_1.xlsx-Data_Sheet_2-Unnamed_42

Genes (6): CD68 CDK2 CPE SELE TGM2 VCAM1
Column: DataSheet_2.csv--Unnamed_43; Table_1.xlsx-Data_Sheet_2-Unnamed_43

Genes (6): ACSL3 ADGRE1 F3 LDB2 SELP TBXAS1
Column: DataSheet_2.csv--Unnamed_44; Table_1.xlsx-Data_Sheet_2-Unnamed_44

Genes (5): C1S ID1 IGSF8 LILRA6 SIT1
Column: DataSheet_2.csv--Unnamed_46; Table_1.xlsx-Data_Sheet_2-Unnamed_46

Genes (5): CXCL16 MBP PTGIS SLC35B3 SMAD1
Column: DataSheet_2.csv--Unnamed_47; Table_1.xlsx-Data_Sheet_2-Unnamed_47

Genes (2191): A1BG ABCB9 ABCC3 ABHD15 ABHD17A ABI1 ABI2 ABI3 ABRACL ACAA1 ACADVL ACAP1 ACAP2 ACP5 ACRBP ACTB ACTG1 ACTN1 ACTR2 ACTR3 ADA ADA2 ADAM15 ADAM17 ADAM28 ADAP2 ADGRE1 ADGRE2 ADGRE5 ADGRG1 ADI1 ADIPOR1 ADISSP ADK ADRM1 AEBP1 AGPAT1 AGPAT2 AGTRAP AHCTF1 AHCY AHI1 AHNAK AIF1 AIG1 AIM2 AKAP19 AKAP9 AKIRIN2 AKNA AKR1C3 ALDH1A1 ALDH2 ALDOA ALG5 ALOX12 ALOX5 ALOX5AP AMD1 ANAPC5 ANKRD28 ANKRD42 ANP32B ANP32E ANXA1 ANXA2 ANXA5 ANXA6 ANXA7 AOAH AP1S2 AP2A1 AP2M1 AP2S1 AP3S1 APBB1IP APEX1 APH1B APLP2 APMAP APOBEC3A APOBEC3C APOBEC3G APP AQP10 AQP3 AREG ARF1 ARF3 ARF4 ARF5 ARF6 ARHGAP15 ARHGAP18 ARHGAP24 ARHGAP30 ARHGAP45 ARHGAP6 ARHGDIA ARHGDIB ARID3A ARID5B ARL4C ARL6IP1 ARL6IP4 ARL6IP5 ARMCX1 ARMCX3 ARMCX6 ARMH1 ARPC1B ARPC2 ARPC3 ARPC4 ARPC5 ARPC5L ARRB1 ARRB2 ASAH1 ASF1B ASGR1 ASIP ATAD2 ATF4 ATF7IP2 ATG101 ATG3 ATM ATOX1 ATP13A2 ATP1A1 ATP1B1 ATP1B3 ATP2B1 ATP5F1A ATP5F1B ATP5F1C ATP5F1D ATP5F1E ATP5IF1 ATP5MC1 ATP5MC2 ATP5MC3 ATP5ME ATP5MF ATP5MG ATP5MJ ATP5MK ATP5PB ATP5PF ATP6AP2 ATP6V0B ATP6V0D1 ATP6V0E1 ATP6V1B2 ATP6V1E1 ATP6V1F AURKAIP1 AURKB B2M B4GALT1 B4GALT3 BACH1 BAG1 BANF1 BANK1 BATF3 BBLN BCAP31 BCAS4 BCL11A BCL11B BCL2A1 BCL2L1 BCL7A BEND2 BET1 BEX1 BEX2 BEX3 BEX4 BID BIN1 BIN2 BIRC3 BIRC5 BLK BLNK BLOC1S1 BLOC1S2 BLVRA BLVRB BNIP2 BNIP3L BRI3 BRK1 BSG BST1 BST2 BTF3 BTG1 BTK BTN3A2 BZW1 BZW2 C12orf57 C12orf75 C16orf54 C19orf33 C19orf38 C1QA C1QBP C1orf162 C1orf21 C1orf56 C3AR1 C5AR1 C9orf72 CA2 CACNA2D3 CACUL1 CACYBP CALHM2 CALHM6 CALM1 CALM2 CALM3 CALR CAMK1 CAMK4 CAMLG CAMTA1 CANX CAP1 CAPG CAPN1 CAPN2 CAPNS1 CAPZA1 CAPZA2 CAPZB CARD16 CARD19 CARHSP1 CARS2 CASK CASP1 CASP3 CAST CAT CAV1 CAVIN2 CBFA2T3 CBX5 CBX6 CCDC12 CCDC167 CCDC186 CCDC32 CCDC34 CCDC50 CCDC69 CCDC85B CCDC88A CCL4 CCL5 CCNA2 CCNB1IP1 CCNB2 CCND3 CCNG1 CCNY CCPG1 CCR1 CCR7 CCT4 CCT6A CCT7 CCT8 CD14 CD151 CD160 CD164 CD19 CD1C CD1D CD2 CD22 CD226 CD24 CD247 CD27 CD2AP CD300A CD300C CD300E CD300LF CD302 CD33 CD34 CD36 CD37 CD38 CD3D CD3E CD3G CD4 CD40 CD44 CD47 CD52 CD53 CD59 CD6 CD63 CD68 CD69 CD7 CD74 CD79A CD79B CD82 CD86 CD8A CD8B CD9 CD93 CD99 CDA CDC20 CDC42 CDC42EP3 CDC42SE1 CDC42SE2 CDCA7 CDCA7L CDH23 CDIP1 CDK1 CDK2AP2 CDK6 CDKN1A CDKN1C CDKN2D CDKN3 CEBPB CEBPD CENPF CENPM CENPT CENPU CENPW CEP78 CERS2 CERS6 CFAP119 CFD CFL1 CFLAR CFP CHCHD2 CHD9 CHMP2A CHMP4B CHMP5 CHMP7 CHP1 CHST12 CIAO2A CIAO2B CIMAP1B CIRBP CISD2 CKB CKLF CKS1B CKS2 CLCN3 CLDN5 CLDND1 CLEC10A CLEC11A CLEC12A CLEC1B CLEC2B CLEC2D CLEC4A CLEC4C CLEC4E CLEC7A CLIC1 CLIC3 CLN8 CLNS1A CLSPN CLTA CLTC CLU CMC1 CMIP CMPK1 CMTM5 CMTM6 CNDP2 CNIH4 CNP CNPY3 COBLL1 COMMD3 COMMD6 COMMD7 COMT COPE COPS3 COPZ1 CORO1A CORO1B CORO1C COTL1 COX17 COX5A COX5B COX6A1 COX6B1 COX6C COX7A2 COX7B COX8A CPNE5 CPPED1 CPVL CREB3L2 CREB5 CRELD2 CRHBP CRIP1 CRTAP CSDE1 CSF1R CSF2RA CSF2RB CSF3R CSK CST3 CST7 CSTA CSTB CTNNAL1 CTNNB1 CTNNBL1 CTSA CTSB CTSC CTSD CTSH CTSL CTSS CTSW CTSZ CTTN CUEDC1 CUX1 CX3CR1 CXCL16 CXCR3 CXCR4 CXXC5 CYB561A3 CYB5R1 CYB5R3 CYBA CYBB CYC1 CYCS CYLD CYP1B1 CYRIA CYRIB CYSLTR1 CYSTM1 CYTH4 CYTL1 DAAM1 DAB2 DAD1 DAPP1 DAZAP2 DBI DBNL DCK DCPS DCTN3 DDAH2 DDIT4 DDOST DDX17 DDX39A DDX3X DECR1 DEK DENND10 DENND2D DENND6B DERA DERL1 DERL3 DGKZ DHFR DHRS4L2 DHRS7 DIAPH1 DMTN DNAJA1 DNAJB11 DNAJB6 DNAJB9 DNAJC15 DNAJC3 DNAJC4 DNAJC7 DNAJC9 DNASE1L3 DNM3 DNMT1 DOCK5 DOK2 DPEP2 DPP7 DPPA4 DPYD DPYSL2 DRAM2 DRAP1 DSTN DTYMK DUSP1 DUSP18 DUSP23 DUSP6 DUT DYNC2I2 DYNLL1 EAF2 EBP EBPL ECH1 EEF1A1 EEF1B2 EEF2 EFHD2 EGFL7 EHD1 EID1 EIF1 EIF1AX EIF1B EIF2AK1 EIF2AK4 EIF2S2 EIF2S3 EIF3D EIF3E EIF3G EIF3I EIF3L EIF3M EIF4A2 EIF4A3 EIF4E EIF4E2 EIF4EBP1 EIF4EBP2 EIF4G2 EIF5A ELMO1 ELOB ELOC EMC3 EMC7 EMP3 ENHO ENKUR ENO1 ENSA ENTPD1 ENY2 EPHB1 ERCC1 EREG ERGIC3 ERH ERLEC1 ERN1 ERP29 ERV3-1 ESAM ESD ETFA ETHE1 ETS2 EVI2A EVI2B EVL EZH2 EZR F11R F13A1 FAABTP FABP5 FADS1 FAM110A FAM117A FAM120A FAXDC2 FBL FBP1 FBXL5 FBXO5 FCER1A FCER1G FCER2 FCGR2A FCGR2B FCGR3A FCGRT FCHSD2 FCMR FCN1 FCRL6 FCRLA FDFT1 FDPS FEN1 FERMT3 FES FEZ2 FGD2 FGFBP2 FGL2 FGR FHIT FHL1 FHL2 FKBP11 FKBP1A FKBP2 FKBP8 FLNA FLNB FLT3 FLT3LG FMNL1 FOS FOXP1 FPR1 FRMD3 FRMD4B FTH1 FTL FUT7 FXYD5 FYB1 FYN GABARAPL2 GADD45A GAPDH GAPT GAS2L1 GAS7 GASK1B GATA1 GATA2 GATA3 GCA GCH1 GDI2 GET1 GFI1B GGA2 GGH GIMAP1 GIMAP4 GIMAP6 GIMAP7 GINS2 GLIPR1 GLIPR2 GLRX GLRX3 GLUL GMFG GMNN GMPPB GMPR GNA15 GNAI2 GNAQ GNAS GNAZ GNB1 GNB2 GNB5 GNG11 GNG2 GNG5 GNG7 GNLY GNPTAB GNS GP1BA GP6 GP9 GPAA1 GPAT3 GPATCH8 GPBAR1 GPCPD1 GPM6B GPR171 GPR183 GPR65 GPX1 GPX4 GRAMD1A GRAP2 GRB2 GRINA GRK2 GRN GSN GSTK1 GSTO1 GSTP1 GTF3C6 GTSE1 GUCY1B1 GUK1 GYPC GZMA GZMB GZMH GZMK GZMM H1-0 H1-2 H2AC11 H2AC25 H2AC6 H2AC8 H2AJ H2AX H2AZ1 H2AZ2 H2BC11 H2BC21 H3-3A H3-3B H3C10 H4C3 HACD1 HACD4 HADHA HADHB HBA1 HBA2 HBB HBQ1 HCK HCLS1 HCST HDAC2 HDAC9 HDDC2 HDGF HELLS HEMGN HERPUD1 HEXB HGD HHEX HIBCH HIGD1A HIGD2A HINT1 HINT2 HK1 HLA-A HLA-B HLA-C HLA-DMA HLA-DMB HLA-DOB HLA-DPA1 HLA-DPB1 HLA-DQA1 HLA-DQA2 HLA-DQB1 HLA-DQB2 HLA-DRA HLA-DRB1 HLA-DRB5 HLA-E HLA-F HM13 HMG20B HMGA1 HMGB1 HMGB2 HMGB3 HMGN1 HMGN2 HMGN3 HMMR HMOX1 HMOX2 HNMT HNRNPA1 HNRNPA2B1 HNRNPA3 HNRNPC HNRNPD HNRNPF HNRNPH1 HNRNPR HOPX HOXA9 HPGDS HRH2 HSBP1 HSD17B11 HSP90AA1 HSP90AB1 HSP90B1 HSPA5 HSPA8 HSPB1 HSPD1 HSPE1 HTATIP2 HVCN1 ICAM2 ICAM4 ID2 ID3 IDH2 IDH3A IDI1 IDS IER2 IER5 IFI16 IFI27L1 IFI27L2 IFI30 IFI6 IFITM1 IFITM2 IFITM3 IFNAR2 IFNGR1 IFNGR2 IFRD1 IFT25 IFT57 IFTAP IGF2BP2 IGFBP7 IGFLR1 IGL IGLL1 IGLL5 IGSF6 IKBKG IKZF1 IL10RB IL13RA1 IL16 IL17RA IL18 IL1B IL2RB IL2RG IL32 IL3RA IL4R IL7R ILF2 ILK IMPA2 IMPDH1 IMPDH2 INF2 INKA1 INPP5D INSIG1 IQGAP1 IQGAP2 IRAK3 IRF1 IRF2BP2 IRF4 IRF7 IRF8 IRS2 ISCA1 ISG15 ISG20 ISOC2 ISYNA1 ITFG1 ITGA2B ITGA4 ITGAE ITGAL ITGAM ITGAX ITGB1 ITGB2 ITGB3 ITGB7 ITK ITM2B ITM2C ITSN2 JAK1 JAM3 JAML JCHAIN JPT1 JTB JUNB JUND KCNK17 KCNK6 KCTD12 KCTD5 KDELR1 KDELR2 KDM5B KHDRBS1 KIF22 KIF2A KIFC3 KLF10 KLF2 KLF4 KLF6 KLRB1 KLRC1 KLRD1 KLRF1 KLRG1 KPNA2 KTN1 KYNU LAIR1 LAMP2 LAMP5 LAMTOR1 LAMTOR2 LAMTOR4 LAMTOR5 LAP3 LAPTM4A LAPTM4B LAPTM5 LAT LAT2 LBH LCK LCN2 LCP1 LDHA LDHB LDLRAP1 LEF1 LEPROT LEPROTL1 LGALS1 LGALS12 LGALS2 LGALS3 LGALS9 LGMN LILRA1 LILRA2 LILRA4 LILRA5 LILRB1 LILRB2 LILRB3 LILRB4 LIMS1 LIPA LITAF LMAN1 LMAN2 LMBRD1 LMNA LMO4 LPAR6 LRBA LRP1 LRRC25 LRRC59 LRRC75A LRRFIP1 LRRK2 LRRN3 LSM1 LSM2 LSM3 LSM4 LSM5 LSM6 LSM7 LSP1 LST1 LTA4H LTB LTBP1 LUC7L3 LY6E LY6G6F LY86 LY96 LYAR LYN LYPD2 LYPLAL1 LYST LYZ M6PR MACROH2A1 MAD2L1 MAFB MAGED2 MAL MAN2B1 MANF MAP1A MAP2K3 MAP2K6 MAP3K1 MAP3K7CL MAP3K8 MAP4K1 MAP7 MAPK1 MAPKAPK2 MAPKAPK3 MAPRE2 MARCKS MARCKSL1 MAT2A MATK MAX MBD2 MBD4 MBNL1 MBOAT7 MBP MCL1 MCM3 MCM5 MCM7 MCOLN1 MCUR1 MDH1 MDK MDM4 MED13L MEF2C MEGF9 MEIS1 MEPCE MESD MEST METTL9 MFSD1 MGAT4A MGLL MGST1 MGST2 MICOS10 MIDN MIEN1 MIF MIF4GD MILR1 MINDY1 MIS18BP1 MKI67 MKRN1 MLEC MLF2 MLH3 MMADHC MMD MNDA MOB1A MORF4L2 MPC1 MPEG1 MPG MPIG6B MPP1 MPST MRPL12 MRPL13 MRPL14 MRPL22 MRPL23 MRPL33 MRPL36 MRPL51 MRPL52 MRPS34 MS4A1 MS4A4A MS4A6A MS4A7 MSI2 MSN MSRB1 MSRB3 MT-ATP6 MT-CO1 MT-CO2 MT-CO3 MT-CYB MT-ND1 MT-ND2 MT-ND3 MT-ND4 MT-ND4L MT-ND5 MT-ND6 MT1X MT2A MTCH2 MTDH MTHFD2 MTMR11 MTPN MTSS1 MTURN MYADM MYB MYBL2 MYC MYCL MYCT1 MYD88 MYDGF MYH9 MYL12A MYL12B MYL6 MYL6B MYL9 MYLK MYO1F MYO1G MYOM2 MYZAP MZB1 MZT2A MZT2B N4BP2 N4BP2L1 N4BP2L2 NAA38 NAAA NACA NACA2 NADK NAGA NAGK NAIP NAMPT NANS NAP1L1 NAPRT NASP NBDY NBEAL1 NCF1 NCF2 NCF4 NCKAP1L NCOA4 NCOR1 NCOR2 NCR3 NDFIP1 NDRG1 NDRG2 NDUFA11 NDUFA13 NDUFA2 NDUFA5 NDUFA6 NDUFAB1 NDUFAF3 NDUFB1 NDUFB10 NDUFB2 NDUFB3 NDUFB4 NDUFB5 NDUFB6 NDUFB7 NDUFB8 NDUFC2 NDUFS3 NDUFS4 NDUFS5 NDUFS6 NDUFS7 NDUFS8 NDUFV2 NEK8 NELL2 NEXN NFATC2IP NFE2 NFKBIA NFKBIZ NGLY1 NHERF1 NHP2 NHSL2 NIBAN3 NICOL1 NINJ1 NIPSNAP3A NKG7 NME1 NME4 NMI NOB1 NONO NOP10 NOP53 NOP56 NOPCHAP1 NOSIP NOTCH2 NOTCH4 NPC1 NPC2 NPM1 NPM3 NPR3 NRDC NREP NRG1 NRGN NRIP1 NRP1 NRROS NSA2 NT5C NT5C3A NUCB2 NUCKS1 NUCLEOLIN NUDT1 NUDT16 NUDT22 NUDT5 NUMB NUP214 NUSAP1 NUTF2 OAS1 OAZ1 OAZ2 ODC1 ODF2L OFD1 OGFRL1 OGT OLA1 OPN3 OPTN ORAI1 ORAI2 OST4 OSTC OSTF1 OTULINL OXA1L OXCT1 OXNAD1 P2RX5 P2RY13 P2RY14 P4HB PA2G4 PABPC1 PABPN1 PACSIN1 PACSIN2 PADI4 PAFAH1B3 PAG1 PAIP1 PAIP2 PAK1 PARK7 PARP1 PARP10 PARVB PARVG PASK PAXX PBX1 PBXIP1 PCBP1 PCDH9 PCGF5 PCLAF PCNA PCNP PCP2 PCSK7 PDCD10 PDCD4 PDCD5 PDE5A PDGFA PDIA3 PDIA4 PDIA6 PDLIM1 PDLIM5 PDLIM7 PDZK1IP1 PEBP1 PECAM1 PERP PET100 PF4 PF4V1 PFDN2 PFDN5 PFN1 PGAM1 PGD PGK1 PGLS PGRMC1 PHACTR1 PHB1 PHB2 PHEX PHF19 PHPT1 PHYKPL PICALM PID1 PIK3AP1 PIK3IP1 PIK3R1 PILRA PILRB PIM1 PIM2 PIP4K2A PIP4P2 PKIB PKIG PKM PLA2G12A PLAAT2 PLAAT3 PLAAT4 PLAC8 PLAGL1 PLAUR PLBD1 PLD4 PLEK PLEKHF1 PLEKHF2 PLEKHO1 PLIN2 PLIN3 PLP2 PLPP5 PLSCR1 PLXDC2 PLXNB2 PMVK PNISR PNN PNOC PNRC1 POLE4 POLR2G POLR2J3 POLR2L POLR3GL POMP POU2AF1 POU2F2 PPA1 PPBP PPDPF PPIA PPIB PPM1A PPM1G PPM1J PPM1K PPM1N PPP1CA PPP1CB PPP1R12A PPP1R14A PPP1R14B PPP1R15A PPP1R18 PPP2R5C PPP4C PPT1 PQBP1 PRAM1 PRCP PRDX1 PRDX2 PRDX3 PRDX4 PRDX5 PRDX6 PRELID1 PRF1 PRKACB PRKAR1A PRKAR1B PRKAR2B PRKCB PRKCH PRKRA PRMT1 PRMT2 PROC PRSS23 PRSS57 PRXL2A PSAP PSENEN PSIP1 PSMA2 PSMA3 PSMA4 PSMA5 PSMA7 PSMB1 PSMB10 PSMB2 PSMB3 PSMB6 PSMB7 PSMB8 PSMB9 PSMC3 PSMD7 PSMD8 PSME1 PSME2 PSTPIP2 PTCRA PTEN PTGDR PTGDS PTGER2 PTGES3 PTGIR PTGS1 PTMA PTP4A2 PTP4A3 PTPN18 PTPN2 PTPN4 PTPN6 PTPN7 PTPRC PTPRE PTPRS PTRHD1 PTTG1 PTTG1IP PVALB PYCARD PYCR2 PYGL PYHIN1 QKI QPCT R3HDM4 RAB10 RAB11A RAB11FIP1 RAB13 RAB27A RAB27B RAB31 RAB32 RAB34 RAB37 RAB4A RAB5C RAB5IF RAB7A RAB8A RABAC1 RABGAP1L RAC1 RAC2 RACK1 RAD21 RALB RALGPS2 RALY RAMP1 RAN RANBP1 RAP1B RAP2B RARA RASGRP2 RASGRP3 RASSF2 RASSF3 RASSF5 RBBP4 RBBP6 RBBP7 RBIS RBL2 RBM3 RBM39 RBM47 RBM8A RBMX RBP7 RBPJ RBX1 RCAN3 RCSD1 RDH11 REEP5 REL REPIN1 RETN RGCC RGS10 RGS18 RGS19 RGS2 RHEB RHEX RHOA RHOB RHOC RHOF RHOG RHOH RILPL2 RIN3 RIOK3 RIPOR2 RIT1 RNASE2 RNASE6 RNASEH2B RNASEH2C RNASET2 RNF11 RNF13 RNF130 RNF144B RNF149 RNF167 RNF181 RNF213 RNF24 RNF5 RNH1 ROMO1 RORA RPA1 RPA2 RPA3 RPL10A RPL10L RPL11 RPL12 RPL13 RPL14 RPL15 RPL17 RPL18A RPL19 RPL21 RPL22 RPL22L1 RPL23 RPL23A RPL24 RPL26 RPL27 RPL27A RPL29 RPL3 RPL30 RPL31 RPL32 RPL34 RPL35 RPL35A RPL36 RPL36A RPL37 RPL37A RPL38 RPL39 RPL4 RPL41 RPL5 RPL7 RPL7A RPL8 RPL9 RPLP0 RPLP1 RPLP2 RPN1 RPN2 RPS10 RPS11 RPS12 RPS13 RPS14 RPS15A RPS16 RPS17 RPS18 RPS19BP1 RPS2 RPS20 RPS21 RPS23 RPS24 RPS25 RPS26 RPS27 RPS27A RPS27L RPS28 RPS29 RPS3 RPS3A RPS4X RPS4Y1 RPS5 RPS6 RPS6KA4 RPS8 RPS9 RPSA RRAS RRBP1 RRM1 RRM2 RSBN1L RSRP1 RSU1 RTN3 RTN4 RTRAF RUBCNL RUFY1 RUNX2 RUNX3 RXRA S100A10 S100A11 S100A12 S100A4 S100A6 S100A8 S100A9 S100B S1PR4 S1PR5 SAMD3 SAMHD1 SAMSN1 SARAF SAT1 SAT2 SATB1 SBDS SCAF11 SCAI SCAMP2 SCAMP4 SCAMP5 SCAND1 SCARB2 SCCPDH SCFD2 SCIMP SCN1B SCN9A SCO2 SCP2 SCPEP1 SCT SDCBP SDF2L1 SEC11A SEC11C SEC13 SEC14L1 SEC31A SEC61A1 SEC61B SEC61G SEC62 SECISBP2 SEL1L3 SELENOH SELENOS SELENOT SELL SELP SELPLG SEMA4A SERF2 SERINC5 SERP1 SERPINA1 SERPINB1 SERPINB6 SERPINF1 SERPINF2 SET SFT2D1 SFT2D2 SH2B3 SH2D1A SH3BGRL SH3BGRL2 SH3BGRL3 SH3BP2 SH3BP5 SH3YL1 SHD SHFL SHKBP1 SHMT2 SIDT1 SIDT2 SIGIRR SIGLEC10 SINHCAF SIT1 SIVA1 SKA2 SKAP1 SKAP2 SLA2 SLAMF7 SLC11A1 SLC15A4 SLC16A3 SLC1A5 SLC20A1 SLC25A3 SLC25A37 SLC25A5 SLC25A6 SLC2A1 SLC2A3 SLC2A6 SLC31A2 SLC35B1 SLC38A1 SLC38A2 SLC39A3 SLC39A6 SLC3A2 SLC40A1 SLC43A2 SLC44A2 SLC66A3 SLC7A7 SLFN5 SLIRP SMAP2 SMARCB1 SMC2 SMC3 SMC4 SMC6 SMCO4 SMDT1 SMIM14 SMIM24 SMIM26 SMIM3 SMIM5 SMOX SMPD3 SNAP23 SNCA SND1 SNN SNRNP25 SNRPB SNRPD1 SNRPE SNRPF SNRPG SNRPN SNX10 SNX2 SNX3 SNX9 SOD2 SOX4 SP100 SP140 SPARC SPATC1L SPATS2 SPCS1 SPCS2 SPCS3 SPG21 SPI1 SPIB SPINK2 SPINT2 SPN SPNS1 SPNS3 SPOCD1 SPOCK2 SPON2 SPTSSB SPX SQSTM1 SRGN SRP14 SRP72 SRPK2 SRPRA SRPRB SRSF2 SRSF3 SSBP2 SSPN SSR1 SSR2 SSR3 SSR4 SSX2IP ST13 ST14 ST3GAL2 ST3GAL4 ST6GALNAC4 STAG3 STARD3NL STAT4 STING1 STK10 STK17A STK17B STMN1 STMP1 STOM STOML2 STON2 STRAP STRN4 STT3A STX10 STX11 STX7 STXBP2 SUB1 SULF2 SULT1A1 SUMO2 SUMO3 SUN2 SUPT4H1 SUSD1 SUSD3 SVIP SWAP70 SWI5 SYK SYNE1 SYNE2 SYNGR2 SYNRG SYPL1 SYTL1 TACC1 TACC3 TAF1D TAGLN2 TAL1 TALDO1 TAOK3 TAP1 TAPBP TASL TATDN3 TAX1BP3 TBC1D10C TBC1D4 TBCB TBPL1 TBXA2R TBXAS1 TC2N TCEAL9 TCF25 TCF4 TCF7 TCF7L2 TCIRG1 TCL1A TCP1 TDRP TENT5A TENT5C TERF2IP TESC TFDP2 TFPI TGFB1 TGFBI THBS1 THEMIS2 TIMM13 TIMM17A TIMM8B TIMP1 TIMP2 TIPIN TK1 TKT TLE5 TLK1 TLN1 TLR2 TM2D2 TM9SF2 TMBIM1 TMBIM4 TMBIM6 TMCO1 TMED10 TMED2 TMED3 TMED9 TMEM106C TMEM109 TMEM123 TMEM140 TMEM14B TMEM14C TMEM154 TMEM156 TMEM167A TMEM176A TMEM176B TMEM179B TMEM205 TMEM219 TMEM258 TMEM40 TMEM50A TMEM59 TMEM63A TMEM8B TMEM91 TMIGD2 TMPO TMSB10 TMSB4X TMX1 TNFAIP2 TNFAIP3 TNFRSF13B TNFRSF13C TNFRSF17 TNFRSF18 TNFRSF1B TNFRSF21 TNFSF10 TNFSF13B TNFSF4 TNNC2 TNNI2 TOB1 TOMM7 TOP1 TOP2A TP53I13 TPD52 TPI1 TPM1 TPM2 TPM3 TPM4 TPP1 TPPP3 TPRKB TPST2 TPT1 TPX2 TRABD TRABD2A TRADD TRAF3IP3 TRAF4 TRAF5 TRAM1 TRAPPC1 TRAPPC3L TRAT1 TREML1 TRIM22 TRIM58 TRMT1 TSC22D1 TSC22D3 TSHZ2 TSPAN13 TSPAN2 TSPAN3 TSPO TTC3 TTC38 TUBA1A TUBA1B TUBA1C TUBA4A TUBB TUBB1 TUBB4B TUBB6 TUFM TXK TXN TXNDC11 TXNDC17 TXNIP TYMP TYMS TYROBP UBA7 UBAC2 UBB UBC UBE2C UBE2D1 UBE2E1 UBE2E2 UBE2E3 UBE2F UBE2G1 UBE2J1 UBE2L3 UBE2L6 UBE2N UBE2R2 UBE2S UBE2T UBL4A UBL5 UBL7 UBQLN2 UBXN11 UBXN4 UBXN6 UCP2 UFC1 UFD1 UGCG UNC119 UNC93B1 UPK3A UPP1 UQCR11 UQCRC2 UQCRH UQCRHL UQCRQ UROD USF2 USP1 USP3 UTRN UVRAG UXS1 VAMP2 VAMP5 VAMP8 VAPA VASP VCAN VCL VCP VDAC1 VDAC2 VDAC3 VEGFB VIM VMA21 VMP1 VOPP1 VPREB3 VPS28 VPS29 VPS35 VPS36 VSIR VTI1B WARS1 WASF2 WBP2 WDFY2 WDFY4 WDR1 WDR83OS WIPF1 WIPI1 WSB1 XBP1 XCL1 XCL2 XPNPEP1 YBX1 YBX3 YIF1B YPEL5 YWHAE YWHAH YWHAQ YWHAZ ZAP70 ZBED11 ZBP1 ZC3HAV1 ZCCHC17 ZCCHC7 ZDHHC17 ZDHHC4 ZEB2 ZFAND1 ZFAND5 ZFAT ZFP36 ZFP36L1 ZFP36L2 ZFYVE21 ZMYM2 ZNF106 ZNF22 ZNF302 ZNF385A ZNF428 ZNF438 ZNF581 ZNF706 ZNF90 ZWINT ZYX
Column: Table_2.xlsx-Table_1-clusterMarkers-Unnamed_7

Genes (97): ANKRD44 AP2S1 ARHGAP24 ARPC5 ATF4 ATF7IP2 BLNK BTG2 BTN3A2 CAMTA1 CANX CBX6 CCT6A CD2 CD247 CD27 CD55 CD68 CD69 CERS2 CFD CHORDC1 CLEC2D CLIC1 CORO1A COTL1 CYBA EGLN2 EIF1 FAXDC2 FCRL3 FGFR1OP2 GDI2 GIMAP7 GRINA GZMB HLA-A HLA-C HLA-DQA1 HLA-DQA2 HLA-DRB5 HLA-G IFI16 IQGAP1 ITGB2 JAK1 JUND KPNB1 LBH LCP1 LTB MARCKSL1 MCL1 MCUR1 MED30 METTL8 MRPL51 MVP MYL12A NDUFA5 OAZ1 PCIF1 PCNP PDHB PIK3IP1 PLEK POLR2G PPP1CC PSMB9 PTPRC RBL2 RPL3 RPL34 RPN1 RPS9 S100A11 SBNO1 SCAF11 SNN SRSF6 STRBP TAP1 TMED2 TMEM156 TMEM63A TNFRSF1A TNNC2 TRA2A TRIM38 TUBB4B TWF2 TYMP UBC UNC13D XBP1 XRCC6 YWHAB
Column: Table_3.xlsx-Table_3AlleQTL_mrres-Supplementary_Table_3_Identification_of_cell_type_specific_eQTLs_across_seven_peripheral_cell_types

Genes (96): ANKRD44 AP2S1 ARHGAP24 ARPC5 ATF4 ATF7IP2 BLNK BTG2 BTN3A2 CAMTA1 CANX CBX6 CCT6A CD2 CD247 CD27 CD55 CD68 CD69 CERS2 CFD CHORDC1 CLEC2D CLIC1 CORO1A COTL1 CYBA EGLN2 EIF1 FAXDC2 FCRL3 FGFR1OP2 GDI2 GIMAP7 GRINA GZMB HLA-A HLA-C HLA-DQA1 HLA-DRB5 HLA-G IFI16 IQGAP1 ITGB2 JAK1 JUND KPNB1 LBH LCP1 LTB MARCKSL1 MCL1 MCUR1 MED30 METTL8 MRPL51 MVP MYL12A NDUFA5 OAZ1 PCIF1 PCNP PDHB PIK3IP1 PLEK POLR2G PPP1CC PSMB9 PTPRC RBL2 RPL3 RPL34 RPN1 RPS9 S100A11 SBNO1 SCAF11 SNN SRSF6 STRBP TAP1 TMED2 TMEM156 TMEM63A TNFRSF1A TNNC2 TRA2A TRIM38 TUBB4B TWF2 TYMP UBC UNC13D XBP1 XRCC6 YWHAB
Column: Table_3.xlsx-Table_3AlleQTL_mrres-Unnamed_3

Paper: PMC11284051
